Paper: PMC2880497
Source: Rummagene, which extracts columns of genes from supplementary tables. Genes are given as human symbols even where the study used another organism, and not in the table's order.

Column: v1.xml-Table_1-Receptor
Genes (10): KIR2DL1, KIR2DL4, KIR2DS1, KIR2DS2, KIR2DS3, KIR2DS4, KIR2DS5, KIR3DL1, KIR3DL2, KIR3DS1
